Paper: PMC3654659
Gene lists read by software from the paper's tables and supplementary files (Rummagene). Names were converted to human gene symbols, whatever the organism studied; row order is not kept.

Column: BMRI2013-283856.pdf-3-Gene
Genes (5): GAPDH LCN2 MMP2 MMP9 TIMP1
